Paper: PMC6752304
Gene lists read by software from the paper's tables and supplementary files (Rummagene). Names were converted to human gene symbols, whatever the organism studied; row order is not kept.

Column: 41436_2018_11_MOESM1_ESM.docx-2-Gene
Caption: of variants in a given gene by conventional sequencing method were excluded (Supplementary Figure S**1 online**)  Supplementary Material On Line
Genes (5): KCNA1 KCNB1 KCNQ2 KCNT1 KCNA2

Column: 41436_2018_11_MOESM1_ESM.docx-7-Gene
Caption: of variants in a given gene by conventional sequencing method were excluded (Supplementary Figure S**1 online**)  Supplementary Material On Line
Genes (5): GABRB2 GABRB1 GABRG2 GABRB3 GABRA1
